Paper: PMC9520963
Gene lists read by software from the paper's tables and supplementary files (Rummagene). Names were converted to human gene symbols, whatever the organism studied; row order is not kept.

Column: 11301_2022_Article_295.nxml--
Caption: and variance explanation of each factor are presented on the right-hand side of Table **2**  Overview on research streams (factors) and research realmsConsumer behavior research realm: a two-sided view and scarcityF1F3F5F6Socio-political research realm: resource scarcity in the water-energy-food security nexusF2F4F10Other research realmsF7F8F9
Genes (8): ATP5PF F10 F2 F3 F5 F7 F8 F9
